Paper: PMC9886283 (part 18 of 238)
Gene lists read by software from the paper's tables and supplementary files (Rummagene). Names were converted to human gene symbols, whatever the organism studied; row order is not kept.

Column: Table1.XLSX-target_module_up_symbol-Unnamed_186
Caption: Click here for additional data file
Genes (2465): A4GALT AACS AAK1 AARSD1 AASDHPPT AATF ABCC5 ABCE1 ABCF2 ABCF3 ABHD18 ABI2 ABRAXAS2 ABT1 ABTB2 ACAA1 ACACA ACAD10 ACADM ACBD3 ACE ACE2 ACKR4 ACP6 ACSL6 ACTN3 ACVRL1 ADAM10 ADAM11 ADAM17 ADAM19 ADAM22 ADAM30 ADAMTS6 ADAMTSL4 ADARB2 ADAT1 ADCY2 ADCY3 ADCY6 ADD3 ADGRA2 ADGRB2 ADGRE5 ADGRG1 ADGRG2 ADGRL4 ADIPOR1 ADK ADORA3 ADRA2C ADRB2 AFTPH AGAP2 AGFG1 AGFG2 AGK AGL AGPAT1 AGR2 AIRIM AJAP1 AK1 AK2 AK4 AKAP17A AKAP5 AKAP6 AKIP1 AKR1C2 AKR1C3 AKR7A2 AKT1 AKTIP ALDH18A1 ALDH3B1 ALDH6A1 ALDH9A1 ALG13 ALG8 ALKBH1 ALKBH4 ALOX5 ALOXE3 ALS2CL AMBRA1 AMD1 AMDHD2 AMPD1 AMT ANAPC1 ANAPC10 ANAPC15 ANGEL1 ANGEL2 ANGPT2 ANGPTL2 ANK3 ANKEF1 ANKMY1 ANKRD11 ANKRD12 ANKRD2 ANKRD26 ANKRD27 ANKRD46 ANKRD6 ANO2 ANP32A ANP32B ANXA10 ANXA3 ANXA5 AOC2 AOPEP AP3B1 AP3B2 AP3M2 AP5Z1 APBA2 APBB1 APBB2 APBB3 APEX2 APH1B APIP APLNR APOBEC2 APOBR APOD APOO APPBP2 APPL1 ARAP2 ARCN1 AREG AREL1 ARF1 ARF3 ARF5 ARFGAP3 ARHGAP1 ARHGAP19 ARHGAP22 ARHGAP24 ARHGAP25 ARHGAP35 ARHGAP6 ARHGDIB ARHGDIG ARHGEF2 ARHGEF26 ARID1A ARID4B ARID5B ARL4C ARL6IP1 ARL8B ARMCX3 ARMCX4 ARPC1A ARPC1B ARPC3 ARPC4 ARPC5L ASCC2 ASCL1 ASF1A ASGR1 ASH2L ASIC2 ASL ASMTL ASNS ASPA ASPM ATAD5 ATG14 ATG2A ATOSB ATP1B1 ATP1B3 ATP2A3 ATP2B2 ATP2B3 ATP5MC3 ATP6V0B ATP6V0D1 ATP6V0E1 ATP6V1F ATP8A2 ATP8B2 ATP9A ATR ATRNL1 ATXN10 AUTS2 AVL9 AVPR1A B3GALT4 B4GALNT1 B4GAT1 B9D2 BAALC BABAM2 BAG2 BAG5 BANF1 BATF3 BAZ2A BBLN BBS10 BBS7 BCAN BCKDHB BCL2L11 BCL9 BCLAF1 BCOR BDH1 BEGAIN BEND5 BET1 BET1L BIRC2 BIRC5 BLK BLNK BLTP2 BLTP3B BLVRA BLVRB BMP5 BNC1 BNIP1 BOLA1 BORCS6 BPHL BRAP BRCA1 BRCC3 BRD8 BRINP1 BRSK2 BST2 BTBD2 BTBD8 BTD BTG2 BTK BUB1B BUB3 BUD31 BZW1 C14orf132 C1QTNF1 C1S C1orf116 C1orf174 C1orf50 C1orf54 C21orf91 C2CD2 C2CD3 C2orf42 C2orf68 C3AR1 C5 C7 CA10 CA14 CA5B CABP1 CACFD1 CACNA1C CACNA1I CACNB4 CADM1 CADPS2 CALCOCO1 CALCRL CALML3 CALML5 CALU CALY CAMK1 CAMK2B CAMK2N1 CAMKMT CAMKV CAMLG CAMTA2 CAP2 CAPG CAPN1 CAPN7 CAPNS1 CAPRIN1 CAPZA1 CARD9 CARM1 CARMIL1 CASC3 CASP10 CASP2 CASS4 CAVIN1 CBFA2T2 CBFA2T3 CBFB CBLC CBX3 CBX5 CBX7 CBX8 CCDC121 CCDC177 CCDC22 CCDC85B CCNA2 CCND1 CCND2 CCNJ CCNO CCP110 CCPG1 CCR2 CCS CCT3 CCT4 CD151 CD164 CD209 CD248 CD300A CD55 CD72 CD84 CDC123 CDC25C CDC27 CDC34 CDC40 CDC42EP1 CDCA4 CDH13 CDH15 CDH2 CDH20 CDIPT CDK1 CDK11A CDK2AP2 CDK3 CDK5 CDK5R2 CDK6 CDK7 CDKN2AIP CDKN3 CDR2 CEBPA CEBPG CEBPZ CELF3 CELSR2 CEND1 CENPA CENPB CENPE CENPN CENPQ CEP170 CEP295 CEP57 CEP70 CEP97 CERK CERS2 CERS6 CES1 CES2 CFH CGREF1 CHD1L CHD9 CHEK2 CHERP CHI3L1 CHI3L2 CHIC2 CHM CHMP2B CHMP7 CHN1 CHP1 CHPF2 CHPT1 CHRNB1 CHST7 CHUK CILK1 CLCA2 CLCA4 CLCN7 CLDN8 CLEC1A CLINT1 CLIP2 CLK3 CLN5 CLN8 CLP1 CLPP CLPX CLSTN1 CLTCL1 CMA1 CMKLR1 CMPK1 CMTM6 CMTR1 CNBP CNDP2 CNGA1 CNKSR1 CNNM2 CNOT3 CNOT8 CNOT9 CNP CNPY3 CNTN2 COA1 COASY COBLL1 COL13A1 COL14A1 COL1A1 COL1A2 COL21A1 COL4A2 COL5A2 COL6A1 COL9A2 COL9A3 COLEC12 COMMD9 COPB2 COPS2 COPS4 COPS7A COPS8 COPZ1 COPZ2 COQ2 CORO1B CORO2A COX11 COX15 COX17 COX4I1 COX6B1 CP CPEB3 CPSF6 CPSF7 CPVL CRAT CRBN CREG1 CRELD2 CRHR1 CRIP1 CRK CSAD CSDE1 CSE1L CSF2RA CSF3 CSRNP3 CSTA CTDNEP1 CTF1 CTLA4 CTNNBIP1 CTNND2 CTPS1 CTPS2 CTR9 CTRL CTSC CTSD CTSF CTSK CTSV CUEDC1 CUL1 CUL4A CUL9 CUX1 CWH43 CX3CR1 CXCL10 CXCL3 CXCL8 CXCR3 CXXC1 CYFIP1 CYFIP2 CYP11A1 CYP2J2 CYP46A1 CYP4F11 DAGLA DARS1 DAZAP1 DBF4 DBNDD1 DCAF16 DCAF17 DCLK2 DCP2 DCTD DCTN2 DCTPP1 DCXR DDI2 DDIT3 DDX1 DDX24 DDX27 DDX31 DDX41 DDX42 DDX46 DDX54 DEAF1 DECR1 DELE1 DENND2D DENND4A DENND6B DENR DERL1 DFFA DFFB DGKA DGKI DGLUCY DHX15 DHX16 DHX29 DHX58 DIAPH1 DIAPH2 DIO1 DIP2C DIPK2B DIS3 DLG2 DLGAP1 DLK2 DLST DLX5 DMAC2 DMAC2L DMTF1 DNAAF5 DNAH6 DNAI4 DNAJB14 DNAJB4 DNAJB5 DNAJC1 DNM2 DNMBP DOC2A DOCK1 DOCK10 DOCK3 DOCK4 DPF2 DPF3 DPH2 DPT DRAP1 DRC11 DRC9 DRG2 DRICH1 DSC1 DSCC1 DSP DSTN DUOX1 DUSP11 DUSP14 DUSP7 DVL1 DYNC1I1 DYNLT1 DYRK1B DYRK3 E2F2 E2F4 E4F1 EBNA1BP2 EBP ECHDC1 ECI2 EDEM2 EEF1A1 EEF1D EFCAB11 EFCC1 EFEMP1 EFNA1 EFNB3 EFR3B EGF EGLN1 EGLN3 EHD1 EHD2 EHD4 EIF2B1 EIF2S1 EIF3G EIF3H EIF4A1 EIF4B ELF3 ELK3 ELK4 ELL ELOVL1 ELOVL2 EMC6 EMC7 EMC8 EMSY ENAH ENO1 ENO2 ENOPH1 ENTREP1 ENTREP3 EPAS1 EPB41L3 EPHA3 EPHA4 EPHA5 EPHX2 EPN2 EPS15L1 ERAP2 ERBB4 ERBIN ERG28 ERGIC2 ERICH1 ERN1 ESRRG ETNK1 ETV3 EVA1B EVC EVI2A EXOC3 EXOG EXOSC9 EYA3 EZH1 EZH2 F10 F13A1 FABP3 FABP4 FADD FADS1 FAM110B FAM111A FAM114A1 FAM131B FAM13A FAM163A FAM168A FAM8A1 FANCG FANCI FAS FASN FASTKD5 FAT4 FBLN2 FBLN5 FBP1 FBXL12 FBXL2 FBXL7 FBXO11 FBXO2 FBXO42 FBXO46 FDXR FEN1 FERRY3 FEZ1 FGF12 FGF5 FH FHIT FHL2 FICD FIG4 FIRRM FKBP10 FKBP9 FKRP FLOT2 FLT1 FLT3 FMNL1 FMO2 FMO4 FMOD FNDC3A FOLR1 FOLR3 FOSL1 FOXF2 FOXJ3 FPR3 FRMPD1 FRS2 FRS3 FSD1 FSTL1 FTL FUT1 FUT3 FUT9 FXYD3 FYN FZD1 FZD5 FZD9 FZR1 G3BP2 GAB1 GABBR1 GABBR2 GAD2 GADD45A GALC GALNT1 GALNT6 GALNT7 GART GAS6 GATA2 GATA3 GBE1 GBP1 GBX2 GCFC2 GCH1 GCK GCKR GCLM GDAP1 GDPD2 GDPD5 GEMIN6 GET1 GFOD1 GFRA2 GGA3 GID4 GIMAP4 GIMAP5 GINS2 GIPC1 GJA5 GLB1 GLB1L GLI2 GLOD4 GLRX GLRX3 GLRX5 GLS2 GLT8D1 GLT8D2 GLYAT GMFB GMFG GMPPA GMPR GNA11 GNA15 GNAI2 GNB1 GNG10 GNG4 GNL2 GNL3 GNL3L GNPDA1 GOLGA7 GOLGB1 GOLPH3L GON4L GOSR2 GPAA1 GPATCH1 GPATCH2L GPATCH8 GPBP1L1 GPC1 GPC4 GPER1 GPI GPKOW GPNMB GPR132 GPR143 GPR153 GPR162 GPR176 GPR183 GPR20 GPR3 GPR37L1 GPR4 GPR63 GPRASP3 GPRC5B GPRIN2 GRB10 GRHPR GRIN1 GRM3 GRM5 GRPEL1 GRSF1 GSDMD GSDME GSK3B GSN GSTZ1 GTF2A2 GTF2B GTF2H5 GTF3C3 GTF3C5 GTPBP2 GYG1 GYS1 H2AC18 H2AC8 H2AJ H2AZ1 H2BC21 H2BC5 HACD2 HAPLN2 HAUS4 HBB HBEGF HBP1 HCN2 HDAC1 HDAC2 HDDC2 HDLBP HEATR3 HERC4 HERC6 HHEX HIC1 HIC2 HIF3A HINFP HIP1 HIVEP1 HK1 HK2 HK3 HLA-DMA HLA-DPA1 HLA-DQA1 HLA-DQB2 HLA-DRA HLA-F HLTF HMGA2 HMGCL HMGN1 HMGN4 HMOX1 HNRNPA2B1 HNRNPA3 HNRNPAB HNRNPC HNRNPD HNRNPF HNRNPR HOMER1 HOXA10 HOXA2 HOXB2 HOXC5 HOXC6 HP HPF1 HR HRK HS2ST1 HS6ST1 HSBP1 HSD17B8 HSP90B1 HSPA9 HSPB3 HSPD1 HTRA2 IBTK ICAM1 ICAM3 ICAM5 ICE1 ICMT ICOSLG ID4 IDH3G IDI1 IDO1 IDS IFIT3 IFNGR1 IFNGR2 IFRD1 IFT140 IFT27 IFT38 IFT46 IFT74 IGBP1 IGHMBP2 IGSF3 IKBKB IKBKE IKZF1 IKZF2 IKZF3 IKZF5 IL10RA IL17RA IL18R1 IL1A IL1R1 IL20RA IL21R IL36R IL6ST IMPA1 IMPA2 IMPDH2 INA INPP4B INPP5B INPP5K INSM1 INTS3 INTS5 INTS6 INTS8 INVS IP6K2 IQCB1 IQCK IQSEC2 IRAK3 IRAK4 IRF2BP1 IRF9 IRX5 ISCA1 ISOC2 ISYNA1 ITGA1 ITGA6 ITGA8 ITGAL ITGB5 ITGB6 ITGB7 ITM2B ITM2C ITPK1 ITPKC ITPR2 ITSN2 IZUMO4 JADE2 JAG2 JAM3 JCAD JPH2 JPT1 JUND KANSL1L KARS1 KAT7 KATNIP KCNA1 KCNB1 KCNC4 KCNH2 KCNIP1 KCNIP2 KCNJ15 KCNJ4 KCNJ6 KCNJ8 KCNK1 KCNK10 KCNMB1 KCNMB2 KCNMB3 KCNN1 KCNN3 KCNN4 KCNV1 KCTD17 KCTD2 KCTD9 KDELR2 KDM1A KDM3B KDM4A KDM4C KDM5A KDM5B KDM5C KDM7A KDM8 KDSR KERA KHDC4 KHDRBS2 KHNYN KIAA0319 KIAA0586 KIAA0753 KIAA1549L KIF15 KIF17 KIF1C KIF20A KIF3B KIF5B KIFBP KIN KIRREL1 KITLG KLF3 KLF6 KLF8 KLF9 KLHDC2 KLHDC8A KLHL21 KLHL24 KLHL9 KLK11 KMO KMT2B KMT5A KNL1 KNOP1 KPNA2 KPNB1 KREMEN2 KRT10 KRT16 KRT17 KRT19 KRT31 KRT32 KTN1 L2HGDH L3MBTL1 LAMB2 LAMC2 LAMP1 LANCL1 LARP4B LAX1 LBR LCN2 LCOR LDB3 LDHA LDLRAP1 LGALS3BP LGALS8 LGI1 LHFPL2 LIG1 LIG4 LILRA3 LILRB1 LIMA1 LIMS2 LIN37 LINS1 LIPG LLGL1 LLGL2 LMF1 LMNB1 LMO2 LONRF3 LPGAT1 LPXN LRCH4 LRIF1 LRIG1 LRIG2 LRP12 LRP2 LRP2BP LRP3 LRP6 LRRC1 LRRC14 LRRC32 LRRC47 LRRC49 LRRK1 LRRN2 LRRTM4 LSG1 LSM2 LSM3 LSP1 LSR LST1 LTBP3 LTF LUC7L2 LXN LY6G6C LYN LYRM1 LYVE1 MACF1 MACIR MACO1 MACROD1 MAFG MAGED2 MAGI2 MAL MAMLD1 MAN2A1 MAN2A2 MAN2B1 MAN2C1 MANSC1 MAOA MAP1A MAP1LC3B MAP1S MAP2K2 MAP3K10 MAP3K13 MAP4K3 MAPK13 MAPK14 MAPK1IP1L MAPK6 MAPK8 MAPK8IP3 MAPKAP1 MAPKAPK3 MAPKBP1 MAPRE3 MARK1 MARK2 MARK4 MAST2 MAST3 MAST4 MAU2 MAZ MBNL1 MBNL2 MBTD1 MBTPS1 MBTPS2 MCF2L MCFD2 MCL1 MCM2 MCM5 MCM7 MCOLN1 MCOLN3 MCUR1 MDH1 MDN1 ME1 ME2 MED1 MED12 MED13L MED21 MED25 MED28 MED9 MEF2C MELK MEOX1 MERTK MET METAP2 METTL1 METTL16 MFAP1 MFN1 MFN2 MFSD6 MGAT4C MGST3 MICA MICALL2 MID1 MILR1 MKRN2 MLLT11 MLYCD MMP1 MMP15 MMP19 MMP27 MMP28 MMRN1 MMRN2 MOAP1 MOB3B MOCS1 MON1B MON2 MOXD1 MPDU1 MPHOSPH9 MPPE1 MPST MPZL1 MPZL2 MR1 MRAS MRM1 MRM2 MROH7 MRPL16 MRPL17 MRPL18 MRPL20 MRPL23 MRPL24 MRPL3 MRPL33 MRPL48 MRPL49 MRPS18A MRPS22 MRPS33 MRPS34 MS4A2 MSANTD2 MSH6 MSL1 MSMO1 MSX1 MTCL1 MTCL2 MTF2 MTFR1 MTHFSD MTIF2 MTMR12 MTMR2 MTMR9 MTR MTX2 MUC1 MXD1 MYB MYBL2 MYC MYCBP MYCBP2 MYCL MYH7B MYL5 MYL9 MYO10 MYO1E MYO6 MYOM1 MYOM2 MYOZ2 MYRF MZF1 N4BP2L2 NAA35 NAGA NAGK NAGLU NAIP NAXD NBPF10 NBR1 NCAPH NCBP2 NCDN NCF4 NCK2 NCOA2 NCOA3 NCOA4 NCR3 NDP NDST3 NDUFA3 NDUFAF4 NDUFB3 NDUFB5 NDUFB8 NDUFC1 NDUFS2 NECAB2 NECAP2 NEK2 NELFB NEMF NET1 NEU1 NEU3 NEURL1 NEUROD2 NF1 NFATC4 NFE2L1 NFE2L3 NFIX NFKB2 NFKBIB NFKBIE NFS1 NHLH1 NIF3L1 NINL NIP7 NIPA2 NIPAL2 NIPSNAP1 NIPSNAP2 NLGN3 NME4 NMI NMRK1 NNMT NNT NOAZFP NOC3L NOCT NOL8 NOLC1 NOTCH4 NOVA2 NPC1 NPEPPS NPLOC4 NPM1 NPM3 NPRL3 NPTXR NQO1 NR1H2 NR2C2 NRDE2 NSD3 NSL1 NSMCE4A NSMF NTF3 NTM NTSR2 NUAK1 NUCKS1 NUCLEOLIN NUDC NUDCD3 NUDT9 NUFIP1 NUMA1 NUP160 NUP188 NUP58 NUP62 NUP85 NUP88 NXF1 NXPH3 NXPH4 NXT2 OASL ODF2 OGFOD3 OLA1 OPLAH OPN3 OPRL1 OPTN OR10H3 OR12D2 OR12D3 ORAI2 ORC6 OSBP OSBP2 OSBPL2 OSGIN2 OSTM1 OTUB1 OTUD4 OXCT1 P4HA1 P4HTM PA2G4 PACS2 PACSIN3 PAFAH2 PAICS PAK4 PAK5 PANX1 PAOX PAPSS2 PAQR4 PARD6A PARL PARP16 PARP8 PAX3 PAXIP1 PBK PBX3 PBXIP1 PCBD1 PCBP4 PCCB PCDH12 PCDH7 PCDH8 PCDHB6 PCDHGA3 PCDHGC3 PCK2 PCMT1 PCNT PCOLCE PCSK2 PCSK6 PCYOX1 PCYOX1L PCYT1B PDCD10 PDCD2 PDE1B PDE5A PDE6B PDE6D PDE7B PDE9A PDGFD PDHA1 PDIA2 PDIA5 PDIA6 PDK1 PDK2 PDLIM1 PDLIM2 PDPR PDXK PDYN PDZD7 PEA15 PECR PELI1 PEMT PEX10 PEX5L PFDN2 PFKFB1 PFKFB2 PFKL PFKP PGAM1 PGAP1 PGM1 PGM5 PHB1 PHC1 PHC2 PHC3 PHF24 PHKG2 PHLDA2 PHLDB1 PHLPP1 PHTF2 PHYHIP PI3 PI4K2A PI4KA PIAS1 PIGB PIGF PIGZ PIK3CA PIK3R3 PIK3R4 PIP4K2B PIP5K1A PIR PISD PITPNB PJA2 PKN1 PLA2G4C PLA2R1 PLAA PLAAT3 PLAC8 PLAU PLCB3 PLCE1 PLCG1 PLCL1 PLD2 PLD3 PLEK2 PLEKHB2 PLEKHF1 PLEKHF2 PLEKHH3 PLEKHM2 PLIN3 PLK3 PLK4 PLPPR1 PLPPR4 PLS1 PLSCR3 PLTP PLXNA2 PLXNB1 PMAIP1 PMF1 PNISR PNKP PNPO POFUT2 POGZ POLA2 POLD1 POLE2 POLQ POLR2D POLR2G POLR2H POLR3D POLR3K POMP POMT1 POP5 POP7 POSTN POU2F1 POU6F1 PPARG PPAT PPFIA2 PPFIBP1 PPIA PPIF PPP1CA PPP1R12A PPP1R13L PPP1R37 PPP1R7 PPP1R8 PPP2CA PPP2R1A PPP2R1B PPP2R2A PPP2R3C PPP2R5B PPP3CB PPP4R2 PPP6C PPP6R1 PRCP PRDM4 PREP PRICKLE3 PRKAG1 PRKAG2 PRKCG PRKCQ PRKRIP1 PRKX PRMT5 PRODH PROS1 PROSER1 PROZ PRPF3 PRPH2 PRR15L PRRC1 PRRC2C PRRX1 PRSS16 PRSS23 PRUNE1 PSAT1 PSEN1 PSEN2 PSG2 PSMA4 PSMB10 PSMB9 PSMC1 PSMC4 PSMD10 PSMD13 PSMD4 PSMD5 PSME1 PSME2 PSMG1 PSMG2 PTBP1 PTBP2 PTCH2 PTDSS2 PTGES PTGS1 PTGS2 PTK2 PTN PTPN1 PTPN21 PTPN4 PTPN7 PTPRC PTPRD PTPRE PTPRF PTPRG PTPRH PUM3 PXMP2 PXMP4 PYCR1 PYCR3 PYGB QDPR R3HCC1 R3HCC1L RAB11FIP5 RAB13 RAB21 RAB32 RAB33A RAB38 RAB3A RAB40C RAB4B RAB5C RAB5IF RAB9A RABEP2 RABGGTA RACK1 RAD1 RAD21 RAD23A RAD9A RAE1 RALBP1 RALGDS RALGPS1 RAMP1 RAP1GDS1 RAP2B RAPGEF2 RASSF1 RASSF8 RB1 RBBP4 RBBP7 RBKS RBM10 RBM14 RBM23 RBM25 RBM41 RBM48 RBM6 RBP4 RCAN1 RCAN3 RCC1L RCHY1 RCN1 RDH11 REEP4 REEP5 RELB REM1 RENBP RETREG1 RETREG3 REV3L REXO2 RFC4 RFNG RFPL2 RFWD3 RFX2 RFX3 RGS11 RGS17 RGS19 RGS2 RHCE RHEB RHOA RHOBTB2 RHOQ RHOT1 RIC3 RIF1 RIGI RIMBP2 RIMS2 RING1 RIOK3 RIPK2 RLF RLIG1 RMC1 RMDN3 RNASEH2A RNASEL RND1 RNF10 RNF103 RNF11 RNF122 RNF125 RNF128 RNF138 RNF14 RNF187 RNF2 RNF208 RNF25 RNF31 RNF8 RNMT RNPEPL1 RNPS1 ROBO1 ROCK2 ROGDI RPA3 RPA4 RPGR RPL13 RPL17 RPL18 RPL23A RPL26 RPL26L1 RPL27A RPL30 RPL32 RPL35 RPL35A RPL36 RPL36AL RPL41 RPL7 RPLP0 RPLP1 RPP38 RPP40 RPS13 RPS14 RPS23 RPS25 RPS27 RPS27A RPS3 RPS4X RPS6KA6 RPS6KB2 RPSA RPUSD2 RRM1 RRM2 RRP1B RSAD1 RSF1 RSPH14 RSRP1 RTN3 RUBCN RUFY1 RUFY3 RUNX1T1 RUNX2 RUSC2 RUVBL1 RUVBL2 RXRG RYR3 SAC3D1 SAFB SALL2 SAMD4B SAMM50 SAMSN1 SAP30L SAR1A SATB1 SBNO1 SCAMP2 SCAMP5 SCAP SCARB1 SCCPDH SCML1 SCN8A SCNN1D SCP2 SCPEP1 SCRIB SCRN3 SCYL2 SCYL3 SDC3 SDHB SDHC SDR39U1 SEC11A SEC14L1 SEC23IP SEC24B SEC61A1 SEC62 SELENOT SEMA4D SEMA4F SEMA6B SENP7 SERGEF SERINC1 SERPINB13 SERPINB6 SERPINB8 SERPINE1 SERPINE2 SERTAD3 SESN1 SETD2 SF3A3 SF3B3 SFMBT1 SFN SFPQ SFRP1 SFT2D2 SFXN3 SGCB SGMS1 SGPP1 SGSH SGSM3 SH2B1 SH2B2 SH2D2A SH3BP2 SH3GLB1 SHB SHC1 SHCBP1 SHFL SHLD2 SIAH1 SIGLEC8 SIGMAR1 SIM1 SIPA1 SIRT4 SIRT5 SKIC2 SKP1 SLC12A2 SLC12A6 SLC16A2 SLC17A5 SLC19A1 SLC22A3 SLC22A5 SLC24A2 SLC24A3 SLC25A15 SLC25A22 SLC25A28 SLC25A44 SLC26A2 SLC26A4 SLC27A6 SLC29A2 SLC2A10 SLC35D2 SLC35E2B SLC35F6 SLC35H1 SLC36A1 SLC37A4 SLC38A6 SLC39A4 SLC39A8 SLC3A2 SLC41A3 SLC4A2 SLC4A3 SLC4A8 SLC6A1 SLC6A11 SLC6A12 SLC6A13 SLC6A2 SLC7A1 SLC7A10 SLC7A4 SLC7A6 SLC7A8 SLC9A2 SLCO1A2 SLITRK3 SMAD6 SMARCE1 SMC4 SMC5 SMS SMUG1 SMURF1 SMURF2 SMYD2 SNAP25 SNAP29 SNAP91 SNAPC2 SNAPC4 SNCB SNRNP35 SNRNP70 SNRPD1 SNRPE SNRPF SNRPG SNTA1 SNTB1 SNW1 SNX1 SNX11 SNX13 SNX17 SNX19 SNX27 SOCS2 SORBS3 SORCS3 SORL1 SOS2 SOX13 SP110 SP3 SPAG4 SPAG7 SPATA2 SPATA2L SPATA7 SPC25 SPCS1 SPDL1 SPEG SPHK1 SPI1 SPINT1 SPN SPR SPRYD7 SPSB3 SRCAP SREBF2 SREK1 SREK1IP1 SRGAP2 SRM SRP54 SRPRA SRPRB SRRT SRSF3 SRSF4 SRSF5 SS18L2 SSBP1 SSBP2 SSPN SSX2IP SSX7 ST14 ST3GAL1 ST3GAL2 ST3GAL5 ST6GALNAC2 ST7 STAG2 STAP2 STAT5B STEAP1 STEAP3 STEEP1 STIL STIMATE STK24 STK38L STOM STS STUB1 STX12 STX17 STXBP3 SUCLG1 SUCLG2 SUCO SULT1A2 SULT2B1 SUPT16H SUPT3H SUPT5H SUPT7L SUSD4 SYDE1 SYK SYN1 SYNCRIP SYNGR1 SYNGR2 SYT5 SZT2 TACC1 TACC3 TADA3 TAF13 TAF1C TAF1D TAF4 TAGLN2 TAL1 TANC2 TAS2R16 TASOR TATDN2 TBC1D15 TBC1D2B TBC1D30 TBC1D8B TBC1D9 TBC1D9B TBCA TBK1 TBKBP1 TBL1X TBL2 TBP TBR1 TBX1 TBX5 TBX6 TCEAL2 TCF7L1 TCF7L2 TCTN1 TDG TDP1 TDRD7 TDRKH TEDC2 TEF TEFM TENT5A TERT TESC TESK1 TF TFB2M TFDP2 TFF3 TFG TFPI TFPT TGFA TGFB1I1 TGFB3 TGFBI TGIF2 TGM2 THAP10 THNSL1 THNSL2 THRA THSD7A THUMPD2 TIAM1 TIE1 TIGAR TIMM13 TIMM17B TIMM22 TIMM44 TIMP2 TIMP3 TIPARP TIPIN TLCD3A TLK1 TLL2 TLR1 TM2D1 TM2D3 TM4SF5 TMA16 TMC6 TMCC1 TMEM109 TMEM115 TMEM127 TMEM140 TMEM151B TMEM177 TMEM185B TMEM242 TMEM243 TMEM33 TMEM35A TMEM38B TMEM39A TMEM50A TMEM51 TMEM53 TMEM97 TMLHE TMPO TMPRSS4 TMUB2 TMX2 TNFAIP1 TNFAIP6 TNFRSF10B TNFRSF12A TNFRSF21 TNFSF14 TNFSF8 TNFSF9 TNIP2 TNKS TNNI3 TNPO1 TNS1 TOE1 TOMM34 TOR1AIP1 TP53AIP1 TP53I11 TP53I3 TP73 TPP1 TPRA1 TPST1 TRAF3 TRAF4 TRAFD1 TRAK2 TRAP1 TRAPPC12 TRAPPC6A TRAPPC8 TREM2 TRHDE TRIAP1 TRIB1 TRIM13 TRIM15 TRIM21 TRIM23 TRIM25 TRIM29 TRIM3 TRIM32 TRIM37 TRIM38 TRIM45 TRIM68 TRIP12 TRIP13 TRMT13 TRPC1 TRPC6 TRPM3 TRPM4 TSG101 TSKS TSLIG3A TSNAXIP1 TSPAN13 TSPAN3 TSPAN31 TSPAN8 TSPYL1 TSPYL4 TST TTBK2 TTC13 TTC27 TTC3 TTLL1 TTPAL TTYH1 TUBB TUBB3 TUBB4A TUT1 TWF1 TWSG1 TXLNA TXNDC15 TXNIP TXNL4A TXNL4B TXNRD1 TYRO3 UBA5 UBA52 UBAP1 UBE2D1 UBE2G1 UBE2G2 UBE2I UBE2V2 UBE2W UBE2Z UBE4A UBE4B UBIAD1 UBL3 UBN1 UBP1 UBR2 UCK2 UCP3 UEVLD UFD1 UFM1 UFSP2 UGT8 ULK1 UMPS UNC45A UNC50 UNC5B UNC5C UNC93A UNG UPP1 UQCRB URI1 USE1 USP1 USP10 USP15 USP47 USP49 USP6NL USP7 USP9X UST UTP11 UTP25 UTP3 UTP6 UXS1 VAPB VASH1 VAV1 VAV2 VBP1 VCPIP1 VDAC2 VGLL3 VHL VIL1 VPS28 VPS4A VPS9D1 VRK1 WBP11 WDR11 WDR12 WDR18 WDR4 WDR41 WDR45 WDR46 WDR82 WDTC1 WFS1 WIF1 WLS WNT5B WNT6 WNT7A WWC2 XAF1 XBP1 XKR8 XPC XPO1 XPO4 XPO7 XYLT1 YAP1 YIF1A YIPF3 YIPF4 YPEL5 YRDC YTHDF1 YTHDF2 YTHDF3 YWHAB YY1 YY1AP1 ZBTB25 ZBTB3 ZBTB43 ZBTB5 ZC3H12A ZC3H14 ZC3H7A ZC3H7B ZCCHC10 ZDHHC7 ZER1 ZFAND6 ZFC3H1 ZFP2 ZFP36 ZFR2 ZHX2 ZKSCAN4 ZMPSTE24 ZMYM3 ZMYM4 ZMYND8 ZNF10 ZNF112 ZNF132 ZNF134 ZNF135 ZNF140 ZNF142 ZNF143 ZNF146 ZNF154 ZNF184 ZNF195 ZNF202 ZNF215 ZNF219 ZNF22 ZNF225 ZNF235 ZNF239 ZNF250 ZNF264 ZNF273 ZNF274 ZNF280B ZNF280D ZNF304 ZNF318 ZNF32 ZNF324 ZNF329 ZNF33B ZNF34 ZNF391 ZNF394 ZNF423 ZNF44 ZNF444 ZNF446 ZNF451 ZNF460 ZNF500 ZNF506 ZNF529 ZNF550 ZNF552 ZNF609 ZNF623 ZNF667 ZNF671 ZNF688 ZNF710 ZNF74 ZNF750 ZNF75D ZNF770 ZNF771 ZNF783 ZNF79 ZNF839 ZNF84 ZNHIT3 ZSCAN18 ZSWIM8 ZWILCH
